Paper: PMC8758508
Source: Rummagene, which extracts columns of genes from supplementary tables. Genes are given as human symbols even where the study used another organism, and not in the table's order.

Column: cd-21-0560_supplementary_table_2_suppst2.xlsx-Genes_in_cluster1-ECE1
Caption: Click here for additional data file
Genes (189): ABCB4, ADAM11, ADGRD1, ADGRG1, AGBL4, AKR1E2, ALDH7A1, ALOX12B, ANK1, ANK2, ANKRD7, AQP3, ARHGEF10, ASB9, ATF5, ATP4A, BAIAP2L1, BCAS3, BCO1, BIRC7, BMP2, BMP4, C1orf198, C3, CACNA1E, CACNA1F, CALCRL, CBX2, CCDC85C, CCR7, CD244, CD9, CDC42EP4, CDCP1, CILP, CLIC6, CLMB, COL4A2, CORO1B, CRAT, CREG1, CTSW, DKK4, DLGAP1, DPEP2, DUSP15, ECHDC2, EFNB2, FAM153A, FCGRT, FDXR, FHOD3, FKBP9, FLOT2, FN3K, FXYD6, GABRB2, GGT7, GLDC, GPC6, GPR135, GRAMD2B, GRIN2D, GUCA1A, HAVCR2, HEXD, HOMER3, HOOK1, HSD17B14, IFI27, IGFBP3, IGSF3, IL1R1, IRS2, IRX6, ISM2, ITGA9, JAG1, JAML, KCNK5, KCNQ4, KLHL24, KREMEN1, KRT8, LAIR1, LAMB1, LILRA4, MAL, MAP4K4, MAPK13, MAST1, MEOX1, MERTK, MEX3A, MLF1, MMP15, MMP9, MOAP1, MPP2, MTURN, MYRF, MYRIP, NANOS3, NAV1, NCALD, NDRG4, NFAM1, NUDT14, OAF, OBSCN, OCSTAMP, OGDHL, PACSIN3, PDE1B, PDXP, PHETA1, PHLDA1, PKIG, PLAG1, PLCH2, PLD1, PLEKHG3, PLXDC1, POMC, PPM1H, PRSS21, PRXL2C, PTAFR, PTPN3, RAB5IF, RAC3, RASGEF1A, RBPMS2, RCN1, RCOR2, RETREG1, RGL3, RHPN2, RIPK4, RND2, S100A14, S100A4, SARDH, SERINC2, SERPINF2, SH3RF3, SLC25A29, SLC27A5, SLC41A1, SMOC1, SNX29, SNX7, SOX18, SPRY2, SSH3, ST6GALNAC2, STAC3, STAT4, STING1, TBXA2R, TCEAL2, TENM2, TENM3, TESC, TEX19, TGM5, TIE1, TMEM220, TNFRSF17, TSPAN5, TSPO, UBALD1, UBR7, UNC79, WHRN, WNT11, WWC3, XCL2, XIRP1, ZBTB47, ZFYVE28, ZNF358, ZNF578, ZNF596, ZNF680, ZNF749, ZNF837, ZNRF3, ZSWIM5

Column: cd-21-0560_supplementary_table_2_suppst2.xlsx-Genes_in_cluster2-PLEKHN1
Caption: Click here for additional data file
Genes (67): ADAP2, ADCY1, ARHGAP25, BTBD19, CFAP44, CFAP57, CFAP70, CHST2, CLIC2, CMPK2, CTH, CXCR5, DEF8, DGKG, DHFR, DNAJC1, EIF5AL1, ELAPOR2, ELOVL7, FAM43A, FEZ1, FGF2, FOS, GBP1, GNB4, GOLGA8A, GP1BA, GTF2H2, IL12B, KCNC3, LCA5, LIAT1, LIPH, LRRC49, MAST4, MNDA, MOXD1, MSANTD1, NQO2, NRIP1, P3H2, PLAAT2, PLCH1, POMK, PPP4R4, PSMA8, RIGI, RSAD2, SFI1, SH3BP5, SIRPA, SIX3, SLC25A17, SLC5A5, SMIM10, SPIN3, SRGAP2C, TFR2, TLR4, TTC22, VWA5A, ZBP1, ZEB2, ZNF23, ZNF280B, ZNF334, ZNF630
